Paper: PMC4817902
Source: Rummagene, which extracts columns of genes from supplementary tables. Genes are given as human symbols even where the study used another organism, and not in the table's order.

Column: supp_2.1.e48_nxg_mano_Supplemental_data.docx-3-Gene
Caption: Data Supplement
Genes (10): AQP7, ATG16L2, CORO2B, GTF2F1, MAVS, MCM8, PAMR1, PRNP, SPATA31C1, VCX3B
